Source: Rummagene, which extracts columns of genes from supplementary tables. Genes are given as human symbols even where the study used another organism, and not in the table's order.

Genes (177): MGA HSF1 FOXJ3 ZNF292 ZNF281 ZNF800 ZBTB43 RERE GTF2I ETS1 ZFP30 ZNF318 KMT2C ZNF581 IRF2 TCF3 TCF25 ELF2 HMGB2 PLEK RBPJ THAP11 STAT5A ZNF207 ARID4B SP140 ZNF605 FLI1 NR4A2 MYC CENPX TCF7 ZNF445 TET2 THYN1 FOXO3 GON4L KLF13 ZBTB1 CREBRF ZNF430 SATB1 MBD1 MBD2 E4F1 TCF4 ZNFX1 ZEB2 MEF2A PURA IKZF3 STAT6 DMTF1 DNAJC1 RLF VEZF1 PBRM1 CTCF AFF1 TGIF1 UBTF MEF2C NCOA1 FOS ZNF407 MIDEAS CCDC88A AFF4 E2F4 ZNF148 ZNF644 ID2 IRF5 LCOR TSC22D3 ZNF263 NR3C1 HIVEP2 HIVEP1 SMARCE1 ELK4 IRF1 FOXP1 ATF6 ZNF143 ZNF512 CARHSP1 MAF1 SALL2 SON IKZF1 CEBPZ ZFP36L2 JARID2 BCLAF1 ELF1 LRRFIP1 ARID1A ZEB1 ZBTB10 CDC5L ZNF609 SSRP1 TOX2 SPDEF GPBP1 NCOR2 REPIN1 LEF1 SP100 ARID4A CSDE1 ZNF146 SP3 ZFP36L1 NFKB2 GATAD2B MLX NFKB1 MLLT10 ARID5B STAT2 STAT1 TFDP2 TMF1 ZNF160 BAZ2A MYSM1 PRDM2 MIER1 NFIX HMGXB4 ZBED1 ZBED5 SFPQ XPA NKRF AKNA MIS18BP1 TAX1BP1 NFX1 FOXO1 ZNF518B BBX SMARCC1 AEBP2 ADNP AHCTF1 MAX GTF3A BHLHE40 YY1 HIF1A HOPX STAT3 NCOR1 REST HHEX FOXN2 NSD2 KLF3 TBX21 USF2 SP110 TRERF1 NR1D2 SUB1 KLF6 SETDB2 DNAJC2 L3MBTL3 NME2 ZNF395 ZNF217 RUNX3 ZNF92 SMARCC2
Column: CTM2-12-e689-s010.xlsx-8f_Monkey-Monkey_DCs_linkList_0_01
Caption: Supporting Information  Click here for additional data file

Genes (2480): CDC42SE2 SUCLG1 MAP7D3 USP44 BIN2 DCAF12 THUMPD2 NISCH CLCN3 EIF6 HNRNPA1 STK26 CALR LRCH4 DPP4 MARK2 IL4R URI1 TMEM243 KPNA3 TOR1A TOP2B CEP57 TOPBP1 SNRPB FURIN LDHA CLK4 RPS5 CEP164 FLI1 KIF5B ARMC8 XRN2 SYNJ2BP-COX16 HERPUD1 RPS9 TNFSF8 RASGRP1 PAIP2 EIF3G GRINA EIF3H PCNX1 GSPT1 CALM3 SLU7 CSNK1A1 NMT1 TMEM43 UPF3B EXOC7 THADA RPS4X DDX10 TMEM139 ATP2B1 PCBP1 FAM120A PBXIP1 NUDT4 BLMH SLC25A5 OGDH XRN1 PCF11 SMCO4 USP6NL SARNP CDAN1 RANBP3 FTH1 BRD9 IARS2 UBE2O ARHGAP45 CYLD DDX52 FGD3 PLEK NSD2 NPAT MAP3K1 DEDD2 CPEB4 AP2M1 NFKB2 PREX1 NIN CD22 GAK RPL8 HSD17B10 TAX1BP1 PPIL4 STT3B LMAN1 P4HTM CCDC17 PDCD4 NME2 LRRFIP1 RNPEPL1 SLMAP LYN DNAJC21 C1GALT1 PPP1R18 DENR PHF14 NELFB MYO5A KPNA4 RAB11FIP2 DNAJC25 NOL4L SRP72 BCL2A1 STAT5A PRKCSH UBALD2 GLTP SUCO YTHDF3 ZNF644 PYURF NRIP1 KMT2A CDIPT ADGRE5 RGS10 GSK3B PAFAH1B1 CCDC91 CDK5RAP2 DDX27 ATP2A3 SCAF4 GART NTAN1 MRPS9 UPF3A TKT SLK NUP214 UBE3C RNASEH2B EIF3M ARHGEF12 DLD C6orf89 FKBP3 PGGHG IKZF3 CAPN1 DDT BLK FANCM CCT6A ADD1 FAM193B SAFB MBNL3 LAPTM5 PNISR GTF2I TNRC6A MTCH1 FGFR1OP2 SART3 RNF113A HP1BP3 REXO2 EIF3L DDX46 SMG7 PHF12 CDC5L BAZ1B BRWD1 UPF1 TNFRSF25 RMND5A ODC1 AFTPH AHSA1 DIAPH1 ADAR SNX3 CTCF POLE4 HSPD1 BMP2K MYCBP2 PLA2G4B QRICH1 PNPLA6 S1PR1 PBRM1 PRR14L PLEKHO1 GRAMD1A MAPKAP1 DZIP3 CCM2 RPS2 AEBP2 STXBP3 SS18L2 ARFGEF1 RNF144A CAST PTPN6 INTS10 TBC1D24 MPST CD48 EIF5 SRPK2 ESYT2 SNRNP70 PGLS HNRNPK SYNE1 BIRC6 POLE3 TRIM44 PPP6R1 CELF1 PLEKHA1 PDE4B RIC8A FBXO7 RABEP1 ZNF638 AIDA TMEM63A AKT3 ROCK2 SLC25A37 TRANK1 NT5C3A BUD23 UBA7 ICAM2 CCDC186 CENPX RPS15 MAX COTL1 SSR4 ECHS1 AQR ID2 SYNE2 B2M XRCC5 DOCK8 HMGN4 PAK1IP1 R3HDM2 DDX5 MEA1 MPP7 BTBD2 RACK1 RESF1 RHOC FAM111A GBF1 L3MBTL3 PSMA7 ATXN7L3 TMED3 GTF2B PPFIA1 PSMA4 UQCRB RNF11 UBXN4 MALT1 AIM2 NPM1 GNAS DPEP2 VPS36 WBP2 FKBP4 HMGXB4 RPS11 HADHB EP400 SRGN CTSA CMTM6 AP1G1 SERBP1 PSMA2 SPOCK2 DNAJB1 NKTR OPTN TNRC6B NRBP1 RGL2 TBC1D9B ZC3H15 MT-CO3 RPL13A CCNL2 ENAM LRPPRC CAND1 GNPTAB WIPF1 HLA-E HDAC3 TXLNG NSD1 BCCIP PNPLA8 GSDMD PTEN CLPX SRRT HOOK3 TUBA1B AIP SUPT4H1 CARMIL2 SENP6 PPP3CA SETDB2 PEBP1 MS4A1 KLF3 TBX21 ASCC3 GTF3A BLVRB PTPRCAP PIGT TMC6 ARFGAP2 PUF60 GDI2 CDKN1B DYNLL1 ALMS1 OTUD4 NCOA1 HHEX MRPS31 EVI2B COPS2 PDCD5 ACIN1 FLT3LG KRTCAP2 VIM HNRNPH3 TLE4 PYHIN1 TMBIM6 HDLBP MYO1G PTPN12 KAT2B SMC6 RSRC2 MTSS1 UBE3A YPEL5 MIMS2 RPL10A CASP8AP2 VPS13B TBC1D15 DDX60L VPS4B PPP6R3 PTPN22 RBM33 ALKBH5 RPS7 SIK1 NDUFA8 L3MBTL2 CAP1 RECQL TRAPPC1 SCAF8 SOS1 CSNK1G3 ZNF800 MED13L BLOC1S2 SLC38A5 MAPKAPK2 ATP13A2 UBAC2 LYZ PRR13 MANF THAP11 SP100 IFI35 RPS16 ZNFX1 TMOD3 SERTAD2 STAG1 PIBF1 ARIH2 CSNK2A1 APEX1 TUFM CASP8 CHD4 TMEM50A SETD2 SEL1L3 UBR5 CLPTM1L NUMB IPO5 GHITM VAV2 DDX21 SMCHD1 MICU2 CD37 ARHGAP35 CS RAB27A ACTR1B TPP2 FOXN2 RGS18 ZBTB43 TRABD WDR74 SACS RPLP0 XPO1 ZCRB1 CAT TLK1 DGKA MAML1 ARHGAP12 ELMO1 NAA35 FLNA BCLAF1 CAPRIN2 GMFG SLC44A2 NXF1 TMEM106C MAT2B TLK2 RAPGEF1 KMT2E CACYBP RPS6KB2 EIF3C FNTB WDR44 C11orf58 SF3A1 CCDC88C ARHGAP27 GIMAP6 CCAR1 HDAC7 SNF8 NELFCD FAM32A OGT CFAP92 MACF1 LTB GOLPH3 RBM39 LCP1 NAP1L4 TRAPPC8 TOP1MT RPS14 NACA MGA SNAP23 DEK MAP4 CYTH1 DPY30 CCT4 RMP64 CREBBP CDC16 IVNS1ABP CEP63 RPS6 EPB41 KTN1 ZNF609 CWC22 RPS26 DEF6 RPS23 IFT74 DHDDS PHF6 CUEDC2 EIF4E2 UBN2 PDCD6IP SREK1IP1 RAB43 UBE2D3 RPS6KB1 TGFBR3 UBA1 ST13 ARHGAP5 PET100 CD3G EP300 HVCN1 EFR3A PTBP1 RPL7 LAMP1 TSC22D3 PSAP INPP5K RPLP1 CGGBP1 TNIK LPXN NOL7 SMG1 PWP2 FKBP2 GTF2A2 MSN STK24 ATP11B TRMT2A ZNF146 CNPY3 EIF3B SETX TMED2 UTRN CTR9 MATR3 BRD7 EEF1B2 IL2RB SYF2 CHD3 RTN4 SNW1 LAS1L TRMT10B HNRNPL EBP SIPA1L1 STAG2 RSF1 LMAN2 LUC7L3 PTGES3 EEF1A1 RCC2 TMEM59 KAT6B SLC25A6 MT-ATP6 PPP1R12C WDR5 NBEAL2 HNRNPF DERL1 LENG8 GLE1 LNPEP PPP1R7 HNRNPH2 GNL3 ASXL2 GMDS CSDE1 ZNF92 HLA-DRA BCL2L2-PABPN1 PRRC2B PAK2 WBP1L ZBTB10 JARID2 BCAS2 FAH SEC11C POLD3 ZMYND8 IQSEC1 RIOK1 MT-ND4 PIK3AP1 CCNY CCT3 RBM23 ATP11C MBD1 STAU1 HDGF AHSP PARP14 GOLGA2 IL16 TAOK3 MBTPS1 NCF4 RRBP1 NDRG1 KDM2B ISCA1 GNG5 PRPF19 HSP90B1 SYPL1 ACTN4 TP53BP1 GLG1 POLR3E YWHAH CDK5RAP3 CIRBP MDM2 YY1 ITGAL CCT8 ETS1 MARF1 RNF10 RCSD1 CNN2 PHF2 UBE2R2 CALCOCO1 NPEPL1 FBL ITGAX UBN1 TRMT112 ARID4B RAD23A RPL26 PNRC1 ANXA7 ATG13 MT-CYB TPM3 NDUFS3 DOCK11 PTOV1 CD53 CORO2A SNX9 IL21R LAMTOR4 EIF4B PSMD13 MAF1 SEMA4D RPS28 NIFK CD81 TMX3 PSMC2 HBB SMARCC1 SRSF8 GNPAT CABIN1 CREG1 SSU72 SNRNP200 RNF40 ANKRD44 RIF1 CHORDC1 UBE2I SZRD1 RASSF5 GIGYF2 CAPN7 TRIM56 RNF145 NCOA4 SDCCAG8 SECISBP2 USP16 CCNL1 HLA-DOA RANBP10 RPL22 CHMP4B ZZEF1 RBM6 RPS19 LMBR1L UBASH3A NSUN5 RPL15 TACC1 DNAJC2 SP3 MORF4L1 CDYL MYSM1 HIF1A IFI16 SAMD9L MYDGF KDM5A MOB2 RBL2 BBX DNMT1 ARL4A ICAM3 MYO9A LUC7L KIF20B BRPF1 ZC3H11A CD3D BRD4 BAG5 H2AZ1 MVB12A R3HDM1 DAZAP1 FAU ANKH PSMD8 RPL6 SNRNP25 AMBRA1 DHX36 CALCOCO2 RPL9 ALPK3 CCT2 RPL13 ATP1A1 GPRIN3 SH3KBP1 TGS1 SPAG9 INO80D MAPK9 KLC1 MPP1 SNU13 PTP4A1 RUNX3 TRIM5 BICD2 ZNF318 HGS REV1 PARG CAPG TOB1 CCDC174 TM9SF3 RRAGC LASP1 PLEKHM2 ZBED1 WDFY4 SPAST ARHGEF2 MIA3 NEDD8 ENTPD4 NONO XPA ITGA6 ADIPOR1 CASP4 KDM3A UQCRC1 YWHAE ACO2 FAM133B CYTIP MRFAP1 GADD45B DNAJC1 PSMD2 EIF4G1 ANP32E INTS6L MTAP SPDEF TXN ZRANB1 SASH3 BUB3 CLIP1 ZNF605 JTB NRDC RTN3 RHOG NUMA1 ERP44 HEATR1 PSTPIP1 SMARCA2 PHF20 PF4 STK11 MOAP1 RGS14 FAM13B ZC3H7A LEF1 CAPZB RNF213 CEP135 INTS6 CDC40 CNST CCDC88B GON4L VPS26A SH2D3C EIF1B NOC3L PRPF38B ISG20 DNAJB6 FAM184A RAN MAP3K5 MAN1B1 SUCLG2 EIF2S2 RBX1 HINT1 BANK1 RAB6A MT-CO2 RPS19BP1 RASSF3 IFI30 GGNBP2 VAMP8 CMTM3 PITPNM1 STX17 CCDC50 SATB1 SURF4 TRIM25 CNOT7 MYO9B CD63 PPM1A CXCR5 MRPL23 RPS27 PLCB2 SIRT1 ANKRD27 C2CD2L WDR70 RBM25 ZDBF2 DHRS7 RPL3 GRK2 PLEKHA2 ILF2 MAN2A1 ABR SF1 TCOF1 PRKCQ RPL27 SSB TSPO TXNL4A TXN2 SCAPER PPP4R3A RAD23B FMNL1 CRLF3 FGR ITFG2 CSPP1 MYH9 ITGB1 ABRACL DYNLRB1 TRIM33 GIMAP7 ALKBH7 ASH1L TOMM70 SFSWAP WBP11 NFKBIZ SMG6 PPIP5K2 RABL6 ATP13A1 SUGT1 RPL23 BTAF1 CCDC6 CLN3 SEC24B CDV3 EIF3A SPTA1 ZEB2 NELFA USP36 MAP3K14 ARHGEF3 INPPL1 MAPK8IP3 CEP350 SCYL1 CHD8 CSK TMEM183A UBE2Q1 PHF3 APC ATP5MC3 RPL27A RAB35 ARPC3 FKBP5 DICER1 TUBA1A DDX18 PCMTD2 TAF1 PPP1R12A INPP4B ECPAS MAN1A2 TRIM22 TEX30 SMC2 NDUFA10 CD19 HAUS6 NEDD4L DBNL HNRNPA2B1 CFLAR PSMB3 PDCD11 TNPO1 SERP1 RPL18 DMTF1 PTPN1 VCP HSPA5 SMARCA4 CDC42SE1 RAB14 CCT7 PSMD4 HTT GDI1 ZFYVE16 RBM22 USO1 KMT5B POC1B AHCYL1 SIGIRR FOS FCRL5 NBN ANAPC5 NDUFB10 NCOA2 NUP62 PPP1R15A PLCG1 ARF6 UTP14A PTTG1IP ASAP1 TUBA4A RBM17 HSPA8 STRN ARAP2 PLXNC1 PLEKHM1 NCKAP1L NF2 TRA2B SUB1 CBX3 ITGB2 CAPN2 UBR2 NDUFS7 CBX6 DDX54 EML4 EGLN2 SNRPD2 LAX1 SDE2 UBC STOML2 STK39 KDM2A RPL37A RPS21 TCF4 GBP6 TLN1 PHF10 CLK2 AMD1 BAHD1 TMED9 PJA2 ZMYND11 YME1L1 ARID1A YWHAB RBM42 UNC119 COPB1 STK38 AHCTF1 RPL32 IST1 KIF3A CNTRL UBE2G2 PAPOLA GPS1 MDM4 MAP7D1 CSNK1D MSL2 VPS29 TIA1 CHD2 CSE1L NR1D2 TSPYL2 HUWE1 RBM10 RBM27 PRKCH SMNDC1 CEBPZ MTREX SLC39A10 PUM1 CEP83 ARPC1A PHF11 CRYBG1 ANP32B TDRD7 PDGFRA RSRC1 STK25 ARRB2 ZFP36 MTDH PURA EEF2 STIP1 SRPK1 PHC2 CFD FBXW5 WDR3 SMC5 FLOT1 DEGS1 RAB24 PPIA PDXDC1 NRAS TRAM1 ELF2 TFDP2 FBXO34 SLC16A3 SENP7 KIZ ROCK1 CCDC69 NOC2L RPS20 RER1 LGALS1 MYADM PPT1 ITCH NDUFA11 LSM4 SLC3A2 RGS1 TCP1 DCUN1D1 RAB4B FLOT2 NR4A2 ARFGEF2 EIF4G2 RANBP1 PRKAG2 ME2 SMAP2 TOX2 PCNT ABHD16A ZNF292 WTAP HPCAL1 HSD17B11 SKIC2 FBXW7 DYRK1A TAB2 SCML4 CCDC93 WASF2 ZNF106 RCAN3 KIAA0040 PAIP1 BHLHE40 RLF KDM7A HELLS RUFY1 USP15 CEP250 CLINT1 AKAP17A RPL12 SIRT7 RAP1A SCAND1 UBA2 RPS13 ACLY CTSS COMMD6 TSPAN3 GRIPAP1 EPC1 IFFO1 PHLPP2 RPS29 RBM19 GCC2 RGS9 RPL10 PRDM2 FAM3C SRPRA MRPL11 IK HERC2 EVL HIVEP1 VOPP1 ITK BNIP3L PRP4K ARAF ZFR RBM5 TGIF1 ACTB SPECC1 ATF6 RNF13 RBM38 CXCR4 DLGAP4 KDM4C ARHGAP30 RAB2A GANAB FUBP1 SCYL2 FGD2 CSTB POLB COX8A RABGAP1 DGKZ TCP11L2 PAG1 EFCC1 UGP2 OXR1 PCNA SIK3 NOM1 REST ATP5ME SMC1A FOXO1 RPL23A HERC1 INTS11 KPNA1 MED13 MYL12A KLHL28 ANP32A ZNF143 SEC31A HPS4 PPP2R5C UFC1 EEF1D BTF3L4 BTF3 PIN1 HNRNPC VEZF1 HOPX RETREG2 PARP4 STAT6 OSBPL7 ERAP1 SRP54 SNCA RBBP6 SH3BP2 PWP1 CASP1 SPG11 PUM3 PSMC3 MFF PSME4 CBLB R3HCC1L SMARCA5 ARHGEF6 ARPC2 RPS6KA3 HELZ AP3D1 NCOR2 SP140 MPHOSPH10 PCM1 ARB2A POLR3G CSAD HBA1 CCNT2 NUCB2 TANK CXorf65 LCK PPP2R5A TAOK1 ARHGEF1 UBB ZNF148 ZRANB2 RALGAPB PSMD7 ESCO1 WDR1 NUBP2 CCDC88A MORC3 NBEA MAP4K2 FERMT3 AP3S1 TPM2 SGPL1 KIF3B GPBP1 CANX VPS28 DYNC1H1 LSG1 PABPC4 HECTD4 MPRIP IFT88 CTDNEP1 SOD1 PTPN4 SH3BGRL MYL6 SLC25A28 UBR3 SPOP CFDP1 BLTP1 TPT1 MFSD1 PSIP1 VDAC2 ARHGDIA REPIN1 MRPS34 CEP162 KLF13 HDAC2 EVI5 ATP8B2 APLP2 UTP23 SH3GLB1 HNRNPM FHOD1 ROMO1 DDX55 OTUD5 TRERF1 PPIB FNIP1 ADRM1 ACTG1 DDX24 USP33 DNASE1L1 DTX2 SERINC3 AMY2B VAMP2 ITM2A SNTB2 DDX1 BRK1 LSM10 NOLC1 SYNE3 ECSIT RBM12 ABI1 SRRM1 ACAA2 ZNF281 DYNC1LI2 SLTM SRSF7 RPS10 SNX4 TMEM147 GZMH TP53I13 SPTBN1 LPIN2 LSM3 HNRNPA3 CNOT8 DAXX THUMPD3 KDM1A EIF3E RPL19 PPP1R13B UBL3 IQGAP2 NT5C2 EBNA1BP2 S100A4 ANXA1 FOXO3 NDUFS2 ZNF207 POLR1D PAN2 DDX23 APEH DNMT3A FYB1 LSM14A RAPGEF2 GAPDH SMARCE1 GTF2H5 SEC63 DNAJC7 TEP1 SOD2 RPL22L1 ZC3H6 PSMB1 FAM193A USP22 CDC42 KIDINS220 RNASET2 GZMB SLF2 SLC4A1 RNF187 STK40 DDX42 THRAP3 SRSF3 LENG1 KRR1 RPN2 FAXDC2 ITPR2 CD69 BIN1 OSBPL8 SFPQ BAG6 CCND3 CENPC BRD2 SNX6 NEK7 FRG1 HNRNPAB RSBN1 FXYD5 PSMB6 ARPP19 MCM3AP ERCC6L2 TCF7 TNFAIP8 BIRC2 SMC3 GABARAPL1 RASSF1 S100A10 LPCAT1 SLC38A10 CCT5 SHOC2 TIAL1 CCNG1 FCHO2 ERLEC1 U2SURP CYC1 TTC3 NPEPPS ZNF217 MED15 TPR NVL EZR RNMT PTK2B SAP25 NPTN EIF2B4 RPN1 RPS24 ITGA4 PLEC LCOR VPS51 TMF1 ANXA11 ALDH2 NADK NOL8 VPS13D UBE2L6 EIF2AK4 PADI2 SEC62 STAT3 CLEC2B ASXL1 UROD RASA2 PTP4A2 PKN1 CFL1 CTC1 SPSB3 ANXA2 BUD13 SLF1 CKAP5 ESYT1 PPP4R3B FKBP8 AXIN1 STAT2 CD52 BRD3 AKAP9 EWSR1 PLAC8 SLC25A4 PSMD1 STK11IP NKRF SUMO2 IWS1 SF3B1 PRXL2C SLC25A3 EEF1G MKRN1 ATP6V1E1 ANKRD6 SLFN5 NAGK LIMS1 PLK3 ARHGAP15 WDR43 TOPORS WDR33 PPP2CA YTHDC1 BID ZC3HAV1 RUVBL2 PRPF8 SUSD6 ZMAT2 NFX1 IL11RA IPO8 MYO6 CEPT1 DCAF5 OS9 STK4 KLF6 RFLNB TTC31 ITSN2 BPTF ZNF581 EHMT1 DDX6 TUBGCP2 MAPRE2 PCED1B NRGN TCIRG1 PRDX5 GHDC SNX2 OCIAD1 DNM1L PPM1G MGAT1 SNX17 KMT2C HSF1 BCL2L13 PRKACB HNRNPH1 GRAPL SSR2 PTPRC ZC3H18 HCLS1 ANXA5 ARPC4 WBP1 HELQ EIF4A2 CDC73 ATP5PD FMR1 NBR1 RAD50 BRD1 TRIR USP24 PPP2R5E XPC JMJD1C BSG ZNF430 HDAC11 EIF5B N4BP1 HRAS MRPL51 XRCC6 PDF ANKRD10 KMT5A PDS5B HSPA9 FAM107B SNX5 RALA EFTUD2 SAMD9 TRIP11 SPCS2 STIM1 CD79A NAP1L1 PARP1 EHBP1 MLLT10 CCDC82 ANKRD26 EXOC3 HELZ2 UIMC1 PSME2 VPS13C TRIB2 ATAD2 MACO1 SSRP1 PPBP GPX4 MKI67 E4F1 SMPD4 KMT2D DDX3X DMAP1 HLA-DQA1 C6orf62 CCNQ C16orf54 YJU2B GOLGB1 MBIP CWF19L2 SUPT16H GMPS MPHOSPH8 YPEL3 EIF4H NFKBIA RPS8 MSL3 TMEM219 TMED10 TRPM7 DHX29 TTC1 OSBPL11 MIS18BP1 HBS1L ZNF407 KPNB1 PHF1 CTSH CCDC66 JAK1 DHX9 ATXN2 GLCCI1 FTL MAP3K8 RPSA RPS3 DYNC1I2 DDIT4 CEP295 PIP4K2B IRF1 METAP2 SRSF4 ZC3H13 PHRF1 ZEB1 ADSL IL6ST EIF2B5 KCTD20 KANSL1 LTBP3 AP1S2 RPL4 TMEM259 PITHD1 KCNA3 MVP CLK1 RAB10 SMARCAD1 ARID5B SWAP70 IP6K1 SMARCC2 COPS5 FAM53B EDF1 SNN SBNO1 NSUN2 APBA2 COX6B1 PLCL2 EPC2 EIPR1 ZFP36L1 HNRNPR TRIM27 ABCF1 UVRAG FOXP1 TNK2 CAB39 DNTTIP2 PLPP5 NOP56 TARDBP BCL2L1 SLC7A6 SNURF CEP120 PPP2R2D RNPC3 EIF4A1 DIS3 GCN1 ELOA ATM MLEC GPSM3 KIF2A RNF20 CRNKL1 MTMR10 GGA3 BPGM HERPUD2 CDK13 AHI1 RALGPS2 SECISBP2L SCRN2 PIK3CD WASHC3 ST3GAL1 TTC17 LARP4 ZDHHC7 USF2 GNAI2 RWDD1 NCAPD3 ENO1 AFF4 SDHA HEATR6 AHNAK PIK3R1 E2F4 SCAMP2 GGA2 LACTB TMEM120A RAP1B FAM204A VAV3 ABHD17A ACAP1 OFD1 WDR83OS RALGAPA1 KAT6A MPZL1 VCAN PHF20L1 ZAP70 ATP2B4 LCP2 PLXNB2 AMFR PDRG1 EMC10 PSMB9 RBM7 YLPM1 DYRK2 SSH2 SYNRG SNRPD1 SPTAN1 GLIPR2 DGKD RBM43 RABGAP1L ATF7IP USP9X PARP6 AKAP11 DOCK2 MYO1F SQSTM1 SUDS3 MAML2 LBR SIN3A RTF1 S100A6 HNRNPU GPCPD1 NAAA NUCB1 PRKD3 NSMCE4A FLII RASA3 THOC2 NUP153 SP110 RAB21 SLC4A7 RMC1 ACTR3 MSL1 CCNI RHOT2 PRPF39 PFDN5 ZBED5 POLR2B ZCCHC2 TAGLN2 HIVEP2 KIAA0232 GPATCH8 CCSER2 CDC26 LY6G5B RPL36 CDK17 PCNP PDCD10 MTIF2 N4BP2 NCOR1 USP1 TUBB4B ANKRD13D SLC25A39 RPL30 LIMD2 MORF4L2 APBB1IP USP12 SCAF11 MRPL38 MAP2K4 DAZAP2 SUGP2 STAT1 CARD11 PSMC5 HBQ1 MAP4K4 ETFA NOSIP NME3 GTF2E2 EPS15 ATP6V0B GNB1 WASHC4 EIF5A ARID4A ATP5F1A TEPSIN POLR2E USP10 SESN3 SYNGR2 RPL5 SF3B6 ANKRD11 WDR7 GET4 ZNF263 SNRPA1 RPS6KA1 USP34 HK1 SELL TP53BP2 LUZP1 UBAP2L PRKD2 UBA52 ANXA6 APOL2 HTATSF1 SRP9 CBX4 EEA1 RBM28 PDE3B NIPBL HDAC1 TDRD3 HIP1R ZNF395 CD74 ARHGAP25 MFN1 CD44 BCL2 PRR14 TCF25 UBAP2 HECTD1 MBP G3BP1 TTBK2 COX4I1 NOP58 RAB3GAP1 ITGB1BP1 ZFP36L2 SH3BP1 DDX50 SDAD1 NCOA6 ATOSA NUP210 NSD3 RIPOR2 RNF103 PTGER4 ZDHHC20 SMARCD1 SOS2 KCNAB2 WAPL ICE1 DNAJC13 NEDD9 TMEM9B LAMTOR2 ATAD2B SRP14 SYK ANKRD13A MT-ND5 CEP290 ACTR2 CAPZA2 ISCU PRDX6 AFF1 WNK1 ATRX RIOK3 POLR2G ARHGAP4 SON SMC4 NUCKS1 HCK HNRNPUL1 SND1 TRAF3IP3 TRAF7 ARRDC2 NAA16 SCAP NEMF USP8 DCUN1D2 RC3H1 DIDO1 TRIP12 COPZ1 CUL4A FAM76B IL27RA TERF2IP DIAPH2 C12orf57 ANKZF1 ADAM8 DENND4A HPS5 IMPDH2 TRIM38 RPL36AL MDN1 CNOT1 PKN2 DLG1 G3BP2 WHAMM ATXN2L BAZ2A URGCP RPL11 PPP4C CHD7 MLX GBP2 STMN1 SUPT20H XPO6 RNH1 MTRR RSBN1L LRRK2 KLRB1 FLNB TRIM8 GATAD2B MYLIP ADGRG1 OSBPL9 CHD9 NR3C1 TET2 TAP1 UBE2D2 HSPH1 HNRNPDL MTPN ERC1 HSPA4 JMY NFIX STX4 SAMHD1 SLC25A38 SPEN BTBD6 TAF3 ZFC3H1 SERPINB1 LMNA RPS3A LSP1 TTN RPL24 MTOR VAMP5 SPTY2D1 ATP5MC2 CAPZA1 NT5C GIMAP8 FAR1 ZNF445 MIER1 TXNIP ALAS2 CA6 ACBD3 NCOA3 GRAP2 MICAL1 SAP30BP STRIP1 RBPJ ERBIN CAVIN2 GRB2 TNFRSF14 FBXO31 RANGAP1 RNF8 PSME1 ARHGEF7 PICALM PRRC2C SLC12A6 PAOX NDUFB2 CYBA TLE3 DDB1 CFAP97 IRF5 STX16 CNOT4 HMCES ZNF518B RNF126 SUPT5H PRPF6 ATP5PF MARK3 GADD45GIP1 JAK2 OAZ1 NCBP3 CITED2 RPL14 SNX14 VPS13A CCDC12 DNAJC9 CHD1 INTS8 NDUFB6 PI4KA NUB1 MAP4K1 ARAP1 REV3L USP47 SREK1 AKAP8L TRAPPC10 SLC2A3 PDCD7 RBM34 CTDSPL2 TMEM131L UBE2J1 STAU2 MADD NUCLEOLIN INTS13 ADNP SPG21 SUZ12 HSP90AB1 SH3BP5 AKR1B1 NEK1 IP6K2 FBXO9 TESC PDS5A RPS27A TRA2A USP25 SDF4 PITRM1 DNAJB11 TRPV2 ENY2 ELF1 KAT2A GTF2F1 TCF20 TMEM87A STK17A PTPRA DDX17 N4BP2L2 STIM2 VPS11 GOLGA4 FIS1 USP48 CDC37 JADE2 RPL31 PPP1R9B IBTK CTDSP1 TMBIM1 ERCC1 MATK G6PD VASP UHRF2 CUTA PHF21A BIVM-ERCC5 PFN1 FXR1 SPECC1L ATXN7 KAT7 LYST ITSN1 NPRL2 KDM3B FNBP1 BOD1L1 UPF2 ATP6AP2 BRWD3 AKNA TGFBR2 BABAM1 DPH3 NSA2 RABAC1 AP2A2 TMEM248 DBI ENSA FRYL STK10 OXA1L RTRAF VPS16 UCP2 SAFB2 NCOA7 PECAM1 DCAF8 RASGRP2 LFNG CTSB NFKB1 CAMSAP1 IGFLR1 ZNF160 DNM2 CLTC DPM3 SETD5 CCPG1 CD2 SF3B2 CIRSR CDK12 STRC NFKBID ADCY7 CPT1A CTBP1 IKZF1 USP20 ZBTB1 BRIX1 CARHSP1 COX5A SORL1 P4HB SEC61B TAGAP IFI27L2 WAC CLK3 CSGALNACT2 GPAT4 AGGF1 RAD21 PNRC2 YIPF3 GSTP1 RPF1 SRI EIF4G3 ACAP2 RGS19 BRD10 CD79B TWF2 TRRAP THYN1 DAAM1 PSMB4 PIH1D1 HYI MSH3 LTN1 NOP14 REX1BD CEP78 IFIT1 GSE1 UBXN1 SAP18 STX10 SLC75A1 GPR107 USP4 RPLP2 RPL7A MAPK1IP1L AGPS GPR183 DHX30 RPL17-C18orf32 TES RB1CC1 DRAP1 EIF2A SAT1 IQGAP1 TCERG1 PLEKHF2 VRK3 YWHAZ RPL35 MEF2A SKIC3 CORO1B DDX39A RERE ITM2B SCARB2 NUFIP2 BICDL1 FYN COPS6 VAV1 METTL9 PACSIN2 ASCC2 CNOT2 EXOSC10 ATR PFDN2 CCDC125 COPA SALL2 EIF3D PDAP1 LARP7 RNF216 ABCB10 UBTF ECHDC1 SNRK UBR4 SLC20A1 AKR1A1 USP32 MYC NSRP1 ERN1 PSPC1 DAP3 CUL2 PRCP DOCK10 TBK1 EIF3K PHIP PRPF40A CLIC1 DST EXOSC9 CHFR THUMPD1 HMGB2 CD55 SYTL2 CD2BP2 ZNF512 BZW1 ITGB7 CNPPD1 RNF4 SPCS3 RSL1D1 ZNHIT1 PRKDC CHD6 ZFP30 FANCC CEP85L IL7R CPSF2 HECTD3 GNLY CEP170 SMDT1 CUL3 NOP53 ZCCHC17 MEF2C IGF2R BDP1 BSDC1 CWC15 GKAP1 MBNL1 WAS WDR48 COMT KDM4B TCEA1 NAA15 MAPK14 UBE2K ELK4 TMEM14B CCNDBP1 CYBB STRN3 NDFIP1 RTF2 ZDHHC3 EPB42 ADD3 IRF2 DBF4 TYK2 MED10 DNAJA1 CREBRF ETFB MUS81 SLC38A1 MED1 RFC1 RSL24D1 LAIR1 ILF3 RPL38 ATP1B3 GNA13 GOLIM4 MBD2 PDIA3 RPS25 MFNG PABPC1 FUCA1 SLC35H1 FOXJ3 TOP1 POGZ MINDY2 TUBB1 AP3B1 COX6C HDAC5 MRPS30 BTN3A1 STUB1 CENPF TMEM131 AK2 RANBP2 CYFIP2 SPIN3 GTF3C1 IKBKG CD1C RHOA NOSTRIN CORO1A UBR1 FKBP15 IDH2 RNF114 TCF3 PIP4K2A NSFL1C EIF3F RPS12 ZFAND2A TALDO1
Column: CTM2-12-e689-s010.xlsx-8f_Monkey-Unnamed_1
Caption: Supporting Information  Click here for additional data file

Genes (411): ZNF664 HMG20A ZNF592 GTF3A BACH1 IKZF1 ZNF786 ZNF48 ZMIZ1 ZNF84 SMAD5 TFDP2 MXD1 MTF1 MBD4 GATAD2B NR2C1 ZNF384 ZNF831 SREBF2 ZNF146 ZNF654 TFE3 CEBPB IRF4 AR HIVEP1 ZNF358 CREB3 FOXK1 PRDM10 ELF2 STAT3 RCOR3 HLF ZNF41 TULP3 PBX1 NR4A3 ZNF516 ZBTB1 TCF7 BCLAF1 ZBTB38 AFF3 GMEB2 ZNF326 ZMIZ2 NFKB1 SMAD7 CREB3L2 NFATC2 LITAF ZFAT SP2 TFAM PRDM4 TAX1BP1 CEBPA NR2C2 MITF ZNF518B MLXIP ARID1A NFAT5 CDC5L GMEB1 ZNF292 SETDB2 SMARCC2 ZNF133 ZBTB25 RUNX1 ZBTB24 BATF2 ZNF407 ARID4B SOX5 MTA3 ZNF609 ZNF26 TRERF1 BAZ2A ARID2 ZNF341 E4F1 TCF4 SP3 JARID2 ZNF143 JUN MBD2 ZNF335 ZNF266 ATF6 ZNF248 TFCP2 MBD1 YBX1 ZNF777 PRDM5 E2F3 NME2 ZNF217 IKZF2 ZNF362 ZNF567 PMS1 ZNF296 POU2F1 NR3C1 BAZ2B ARID5A ZNF232 MIER3 GPBP1L1 NCOR1 KLF9 SSRP1 FOXN2 ZBTB14 ZNF184 ELK3 LEF1 IRF7 CTCF CREB5 SMARCE1 ZEB1 ZNF34 ERF GABPB2 SMAD4 MLLT10 ATMIN TEAD4 ZBTB41 NFE2L2 ARID5B TOX4 THAP5 HIVEP3 AFF4 ZNF746 ZBTB26 SON CLOCK TSC22D2 SMARCC1 NFE2L1 TSC22D3 MIER1 RORA ZNF512 TCF7L2 NCOA1 RXRB ZNF32 LYAR HSF2 LCOR TADA2A XPA ELF4 VEZF1 NRF1 KLF3 AFF2 SUB1 CAMTA1 MEIS2 EGR1 REST GABPA ARID1B ZNF205 BCL6 ZNF7 FOXJ3 CSDE1 PRDM1 ZNF236 ELF1 ZNF689 STAT5A FOSB NFIA ZNF618 HMGXB4 DACH2 RARA RLF PBRM1 PIAS1 CREBZF MEIS1 HMBOX1 SRF ZNF420 CNBP ZNF24 ATF3 EBF1 ZNF18 TMF1 PIAS2 CARF ZNF182 ZNF398 MYNN ZNF461 ZNF624 ZNF827 ZBTB18 ZHX1 MLX KLF12 ZBED1 ZNF395 HIF1A SMAD2 L3MBTL4 CEBPZ KLF8 ZNF410 ADNP2 PPARA ZNF652 BCL11A FLI1 TRPS1 E2F2 ZKSCAN1 FOXJ2 PARP12 NFXL1 NR6A1 AHCTF1 MECP2 PPARD ZBTB4 NR3C2 NR4A1 LRRFIP2 ZNF12 HMGXB3 SATB1 ZNF318 TSHZ1 ZNF711 RBPJ TFEB MEF2D FOSL2 MEF2A IRF2 PURA MYEF2 ZNF76 ZNF212 DNAJC2 NR1D2 NKRF RERE SMARCAL1 TET2 TCF12 TOX TFB1M ZBTB35 MAX FOXO3 THYN1 ZNF608 TCF25 ZNF397 ZBTB20 DDIT3 UBP1 AEBP2 ID1 ATF2 ZNF250 ZSCAN20 HIVEP2 ZBTB40 BMAL1 ADNP NFX1 NFATC3 STAT5B SETDB1 SP1 CEBPG ZNF622 ZNF81 ZBTB17 ZBTB33 L3MBTL3 MXI1 ZFP36L2 KLF7 RUNX2 ZBTB37 IKZF3 SFPQ GATAD2A ZNF710 SETBP1 CIC PBX3 ZNF540 PHTF1 ZNF704 NPAS3 STAT4 RFX3 DMTF1 ZEB2 KLF10 MYSM1 IRF5 ZBTB10 ZFP62 ETS2 ZFHX3 NFYB ZNFX1 TERF2 ELK4 MIS18BP1 ZNF277 ETV6 TGIF1 KMT2C ZNF582 ARID4A GCFC2 MXD4 GATAD1 ZNF800 FOS IRF8 GPBP1 CCDC88A PLEK ZBTB34 KLF6 JDP2 ZNF706 USF1 STAT6 CUX1 TULP4 ZNF394 BBX POU2F2 ZFP90 RBCK1 ZBTB44 PRDM2 SP4 HMGB1 CREBRF BLZF1 MEF2C NFYC YBX3 JAZF1 STAT1 ZNF276 GABPB1 MIDEAS ZBTB45 CSRNP1 ATF1 PLAGL2 ZNF692 ZNF677 ARNT RREB1 ZNF532 FOXK2 ZBTB8A ZNF366 USF3 NFRKB THAP1 MGA PBX2 GTF2I REL RFX7 ZNF518A ZNF282 AFF1 FOXN3 ZSCAN25 ZNF148 PAX5 NFYA ZNF740 ZBTB48 ZXDC THRB ZNF207 CREB1 HBP1 DNAJC1 ZNF423 ZBTB11
Column: CTM2-12-e689-s010.xlsx-8g_Rabbit-Rabbit_DCs_linkList_0_01
Caption: Supporting Information  Click here for additional data file

Genes (10): YBX3 ZNFX1 TCF7L2 NCOR1 ZEB2 FOS CCDC88A PLEK MEF2C SUB1
Column: CTM2-12-e689-s010.xlsx-8h-Conserved_TF-target_pairs_SpeciesNumber_4_species_in_DCs
Caption: Supporting Information  Click here for additional data file

Genes (82): PLIN2 FOS YTHDC1 HSP90AB1 USP1 PDIA3 LMO2 VIM ATIC PRPF8 CTSS NFKBID ISG20 MARCKS LGALS1 CCT5 CCT8 TUBA4A SRP72 GADD45GIP1 LAMTOR2 SDF2L1 SWAP70 YBX3 SLC25A3 PSMA3 POU2F2 EXOSC7 GRN ATP2B1 HERC6 SYK TIMP1 GOLGA4 ERP44 GADD45A AHCY ITGB1 PARK7 PDIA4 SHTN1 LUZP1 MTCH2 RRBP1 CFP ITGAL TMEM87A CYBB CCT2 PSMD7 CD86 CCDC88A BANK1 S100A8 XRCC6 MGST3 COMT SSR2 CANX HDLBP GSPT1 RPN2 HSD17B10 CSF1R SSR3 FGL2 MEF2C NDUFA8 DNAJC7 COX8A ISG15 SNRPB2 SGK1 EIF3H HSP90B1 TUFM PSMB2 MANF ANXA1 CCDC50 CTSC LAP3
Column: CTM2-12-e689-s010.xlsx-8h-Unnamed_1
Caption: Supporting Information  Click here for additional data file

Genes (5): YBX3 SUB1 PLEK CCDC88A FOS
Column: CTM2-12-e689-s010.xlsx-8i-Unnamed_9
Caption: Supporting Information  Click here for additional data file

Genes (362): MYC ZFP90 ARID4A ZNF331 ZNF354A AHCTF1 TMF1 NME2 MTA1 ZNF689 ZBED5 ZFP62 TFDP2 HMGB1 SSRP1 ZNF395 ZNF606 ZBTB48 HIVEP1 ZNF615 NFKB1 SPI1 THAP12 SATB1 ZBTB16 ZBTB35 RBPJ ATF1 MLX TCF7 MAX ZNF770 STAT4 MBD1 GPBP1L1 ARID2 KMT2C TADA2B ZNF518A REL ZNF445 ZNF684 NR4A2 SP110 NFYB MEF2A HSF1 ZNF135 ETV2 HMGA1 SUB1 SLC2A4RG ZNF677 DBP ZNF800 ZBTB17 SMARCC1 GLI4 GZF1 PMS1 NFATC2 ZKSCAN1 NCOR1 FOXJ3 ZNFX1 ZNF687 CUX1 FOXK1 ZFP2 TOX4 MYNN ID3 RUNX1 THAP1 DNAJC1 SP100 ZNF582 POU2F1 GATAD2A ZNF646 MGA TTF1 PURA PHTF1 AFF3 HMGXB4 ZNF550 CREBRF ZFP82 NFE2L3 ZNF354B RCOR3 ZNF250 HMGB2 STAT5B ZNF410 ELK4 THYN1 TFB1M ZNF652 ZNF710 LRRFIP1 PRDM2 ZNF667 ARID3A ZNF23 PIAS1 RORA REST ZBTB1 BCLAF1 PHB1 ZNF618 ZNF517 SNAPC4 MECP2 GTF3A SP4 ZNF683 THAP5 CNBP ZNF414 ZFP36L2 ZBTB44 MBD4 ZBTB7A TSC22D1 L3MBTL3 IKZF1 ZNF277 ZNF24 LEF1 CDIP1 NR2C2 CAPN15 ARID1B IRF1 RFX1 HMBOX1 MIER1 ZNF274 ZNF407 AFF1 ZNF133 TCF3 TFAM TADA2A IRF2 ARID4B MAFB KLF11 NR1H2 RLF ZNF384 STAT1 ZNF512 GPBP1 NCOA1 ZNF148 ZNF7 ZBTB2 WDHD1 NFKB2 KLF3 GCFC2 YY1 CASZ1 CTCF PRDM1 NFYC ARID5B LTF MTA2 SMARCE1 RCOR1 AEBP2 THAP6 RELB KLF6 RELA ZNF335 ZMIZ2 SETDB1 ZNF654 NFX1 BCL11B SOX4 ZNF579 ZMIZ1 ZBTB11 ZNF248 TRPS1 ATF2 ELF2 TP53 ZNF8 YBX3 HOPX CEBPZ PIAS3 ATF6 PAXBP1 UBTF IKZF2 ZEB2 KHSRP TFCP2 ZNF639 ATMIN BBX L3MBTL1 MBD2 ZNF326 NFIC ZNF628 ZNF292 HINFP MYSM1 ZBTB21 ZNF354C AFF4 ZNF362 RERE MZF1 ZNF280C LRRFIP2 RARG TCF25 ZNF394 TCF12 CAMTA1 ZNF32 NKRF ZNF200 GATAD1 ZBTB6 BAZ2B HIVEP2 ZNF644 IKZF3 LCOR LCORL NR3C1 ZNF281 ZNF329 ZNF22 TBX19 ZNF143 TOX ZNF358 FOS CIZ1 RREB1 NFXL1 ATF4 ZBTB4 CARHSP1 STAT3 PLEK DMTF1 TRERF1 CREM ZNF511 USF3 ZNF518B FOXO1 CAMTA2 RARA JUND SFPQ ZNF146 BACH1 PIAS4 ZGPAT SMARCC2 HIVEP3 GFI1 ZNF280D ZNF777 ZNF236 MIS18BP1 NCOR2 ETS1 ADNP KLF12 ZNF622 ZNF207 FOXP1 ZNF507 GTF2I NFE2L2 CDC5L YEATS4 IRF3 ZNF444 XPA ZNF318 THAP4 NFRKB TAX1BP1 PBRM1 LHX6 ZBTB41 NFAT5 ELF1 SP1 FOXN2 TSC22D4 SMAD2 ZBTB20 ZNF184 ZNF609 ZFP1 RFXANK ZNF217 ZNF706 FIZ1 SP140 ZNF692 ARID1A ZNF630 ZNF783 ZBTB38 DDIT3 ZNF296 HIF1A ZNF567 AKNA PRDM16 HMG20A VEZF1 ADNP2 NFE2L1 TERF2 MLLT10 THRA ZNF740 SP3 ETS2 CREB1 ZNF512B TFAP4 GATA3 DNAJC2 LYAR BAZ2A CSDE1 ZFP64 JARID2 RFX5 SETDB2 TERF1 GATAD2B STAT2 ZEB1 ZBTB33 ZNF263 TET2 CREB3 NSD2 HBP1 NFATC3
Column: CTM2-12-e689-s005.xlsx-10a_Dog-Dog_Monocytes_linkList_0_01
Caption: Supporting Information  Click here for additional data file

Genes (114): TCF7L2 MEF2C ZNF407 ATF6 ZNF398 MITF NR4A1 ARID1B NFE2 USF1 ETS2 HMGB2 POU2F1 ZNFX1 CREB3L2 CNBP ARID4B PIAS1 PLSCR1 LRRFIP1 SMAD3 FOSB NFKB1 PHB1 ZNF706 ELF1 PLEK MXD1 IRF5 NFE2L2 SMAD1 NFIL3 ZBTB7A SUB1 HOPX STAT1 RERE SREBF2 ETV6 TCF25 RFX7 CUX1 DNAJC1 GABPB2 LITAF ZBTB14 NR6A1 ATF4 ID1 RXRA EGR1 ELK3 ZNF710 POU2F2 PATZ1 KLF4 ZNF274 KLF6 SFPQ BCL6 HMGXB3 AHR E2F2 HBP1 CREBRF RUNX2 FOXP1 MBD2 GABPA NCOA1 THAP7 IRF8 ZNF609 PHTF1 RARA IRF2 NFATC3 ZNF292 THAP4 GLMP CENPX KLF3 SP2 RFX3 SPI1 CSDE1 ZFP36L1 IKZF1 IRF7 CCDC88A MEIS1 ZKSCAN4 ARID5B FOS TFEC AHCTF1 ATF3 RFX2 ARID2 FOXK1 SON ZBTB16 JARID2 STAT2 NCOR1 UBP1 TULP1 BACH1 FOXO3 RBPJ IRF1 BBX ZEB2 KLF16
Column: CTM2-12-e689-s005.xlsx-10b_Hamster-Hamster_Monocytes_linkList_0_01
Caption: Supporting Information  Click here for additional data file

Paper: PMC8800483 (part 2 of 12)
